Paper: PMC8663782 (part 1 of 13)
Source: Rummagene, which extracts columns of genes from supplementary tables. Genes are given as human symbols even where the study used another organism, and not in the table's order.

Column: jciinsight-6-152288-s101.xlsx-epi_epi_all_signif_interact-Unnamed_6
Caption: Supplemental data set 5
Genes (55): WNT5A, COL1A1, PTN, TNFRSF10A, CXADR, FGFR3, HLA-C, EREG, TIMP1, JAG1, COL4A5, PLD2, EFNB2, VEGFA, DSC2, NRP1, TNFRSF10B, COL21A1, CEACAM5, CEACAM6, FGFR2, EFNA4, ERBB3, TNFSF10, FFAR2, COPA, COL6A6, NRG1, EGFR, DSG2, CD74, PLXNB2, NRP2, TGFB2, LAMP1, EPHA2, GRN, CEACAM1, FAM3C, ICAM1, CD46, CDH1, MDK, TNFRSF1A, ANXA1, FN1, GPR37L1, LAMC1, CD55, NECTIN1, EFNA1, WNT7B, LGALS9, CD44, COL6A1

Column: jciinsight-6-152288-s101.xlsx-epi_epi_all_signif_interact-Unnamed_7
Caption: Supplemental data set 5
Genes (57): ADGRE5, FGFR3, TNFSF10, CLEC2D, TNFRSF10D, PSAP, FAM3C, COPA, BMP3, GRN, FPR1, HBEGF, TGFA, SLC1A5, CD44, RIPK1, NOTCH3, NRG1, SORL1, APP, EPHA4, NECTIN4, DSG2, AREG, EGFR, DAG1, NECTIN1, PTPRZ1, EPHA2, PTN, LGR4, IL1A, IL1RN, PTPRK, IL36A, JAG1, EPHB3, SEMA4D, FGFR2, FLT1, CEACAM6, EFNA4, SORT1, XPR1, CEACAM1, NOTCH2, VEGFA, IL36RN, CD47, SEMA3C, FZD1, DSC3, MIF, ARF1, MET, FZD5, IL36G

Column: jciinsight-6-152288-s101.xlsx-Mac-Mac_interactions-Unnamed_6
Caption: Supplemental data set 5
Genes (80): CD226, SPP1, MIF, ANXA1, ICAM1, F11R, PECAM1, CCL4L2, CCL5, HLA-C, ICAM3, JAG1, GRN, PVR, PLXNB2, APP, LAMP1, CCR5, TFRC, CXCL2, CD55, PLAUR, CCL4, CD40, CSF1, ICAM2, PROS1, HLA-F, ALOX5, CXCL8, THBS1, CD46, ADORA2B, C3, CD80, NRP2, TNFSF13, CSF1R, LAIR1, CD1D, FFAR2, CRLF2, SEMA4A, CCR6, TGFB1, CD52, CD74, CCL2, TNFRSF1A, MERTK, COPA, HLA-DPB1, FPR3, TNFRSF1B, NRP1, CXCR2, FN1, CCR1, LGALS9, CD47, VEGFA, SIRPA, TNFSF14, CD99, FLT1, ADORA2A, CCL3L3, PGRMC2, FCGR2A, PTPRC, CCL3, TNFSF10, CXCL1, PPBP, CXCL3, NOTCH1, TNF, SPN, C5AR1, CD44

Column: jciinsight-6-152288-s101.xlsx-Mac-Mac_interactions-Unnamed_7
Caption: Supplemental data set 5
Genes (84): CD38, PILRA, CCR2, CCL18, SEMA4D, ADGRE5, GAS6, ENTPD1, CXCL9, AREG, COLEC12, TNFRSF14, CD274, HBEGF, MRC1, RPS19, VSIR, ITGAL, RIPK1, LILRB4, MET, JAG1, C3AR1, CCL8, NOTCH1, SIGLEC1, LTBR, CD22, LRP1, CCL7, TNFRSF1A, FAS, FPR1, SIGLEC10, TNFSF13B, APP, HAVCR2, LILRB1, SORL1, MRC2, SLC7A1, AXL, HEBP1, FPR2, NECTIN2, NOTCH2, CSF1, SORT1, IL6, CCL4L2, IDE, GRN, TNF, TNFRSF10D, COPA, CD44, CD226, FPR3, SPN, PLXND1, VEGFA, PTGER4, BMP6, CCR1, CCL20, FAM3C, IL1B, CXCR1, IL1RN, SEMA3C, MIF, SLC1A5, ALOX5AP, SIRPA, IL1A, LILRB2, TNFRSF1B, VEGFB, CD47, EPHB2, CXCL5, CCR5, FLT1, CXCR2

Column: jciinsight-6-152288-s101.xlsx-Mac-Neu_Interactions-Unnamed_6
Caption: Supplemental data set 5
Genes (47): TNF, EREG, CD55, CCL3, TNFSF13, HLA-DPB1, TNFRSF1B, CSF1R, PECAM1, CCL4, MIF, CD47, CCL4L2, CD40, ADORA2A, VEGFA, NRP1, TNFRSF10B, CCL3L3, LTBR, CSF1, ICAM3, PPBP, C3, ANXA1, CD52, GRN, CXCL3, TFRC, ALOX5, TNFSF14, CD80, LGALS9, CD226, CXCL1, APP, CXCL2, ICAM1, CD74, PLXNB2, CD1D, NRP2, CD99, CXCL8, HLA-F, SPP1, JAG1

Column: jciinsight-6-152288-s101.xlsx-Mac-Neu_Interactions-Unnamed_7
Caption: Supplemental data set 5
Genes (42): SIRPA, CCR1, TNFRSF1B, CSF1, NOTCH1, LTB, ALOX5AP, ADGRE5, CD274, C3AR1, FPR2, IL1RN, AREG, SIGLEC10, CD177, CXCR2, CXCR1, SLC7A1, SEMA4D, CD44, TNFRSF14, LILRB2, COPA, FLT1, NOTCH2, ITGAL, IL1B, TNFRSF1A, SORL1, TNFSF10, NECTIN2, PTGER4, FPR1, TNFSF13B, NAMPT, VSIR, VEGFA, GRN, FAS, PILRA, SORT1, EGFR

Column: jciinsight-6-152288-s100.xlsx-Bcell_CvH-Supplemental_File_4_Balanced_Group_Differential_Expression_with_Gene_Ontology
Caption: Supplemental data set 4
Genes (23): LCP1, ZFP36L1, ACTB, GBP2, ZNF395, LMNA, DDX3Y, RPS4Y1, TSC22D3, EIF1, NUP107, ACTG1, RBX1, KMT2E, HLA-DQA1, DNAJC7, SNX9, HEXIM1, CD83, CXCR4, MT-CYB, HLA-DRB5, NFE2L2

Column: jciinsight-6-152288-s100.xlsx-Bcell_CvF-Supplemental_File_4_Balanced_Group_Differential_Expression_with_Gene_Ontology
Caption: Supplemental data set 4
Genes (15): KLHL14, ARPC5, SSH2, FOS, MRC1, HLA-DQA2, KDM2A, FCRL5, BIRC3, DUSP1, RPS4Y1, FOSB, SMCHD1, APLP2, CXCR4

Column: jciinsight-6-152288-s100.xlsx-Tcell_FvH-Supplemental_File_4_Balanced_Group_Differential_Expression_with_Gene_Ontology
Caption: Supplemental data set 4
Genes (16): SARAF, SESN3, MAP3K1, CD55, IFI44L, CNOT6L, IFIT1, PABPC1, MX1, HSPA1A, SMCHD1, TTN, ISG15, GPCPD1, SELL, RPLP0

Column: jciinsight-6-152288-s100.xlsx-Tcell_CvF-Supplemental_File_4_Balanced_Group_Differential_Expression_with_Gene_Ontology
Caption: Supplemental data set 4
Genes (48): LEPROTL1, SYNE2, FTH1, MT-ATP6, MAP3K1, RPS3A, BAZ1A, DDX3Y, CNOT6L, MT-CO3, RPL9, IFIT2, LEF1, PABPC1, HLA-E, B2M, SMCHD1, HIVEP2, RPS3, CD8A, STAG2, CAMK4, S1PR1, HLA-B, C1QBP, CXCR4, TNFAIP3, SORL1, EEF1A1, RGCC, SATB1, HLA-C, SELL, P2RY8, PPP2R5C, NR4A2, SESN3, HBB, CHD1, TC2N, SARAF, PTPRC, RACK1, FOSB, RPS4Y1, USP3, ZFP36L2, CREBBP

Column: jciinsight-6-152288-s100.xlsx-neut_CvH-Supplemental_File_4_Balanced_Group_Differential_Expression_with_Gene_Ontology
Caption: Supplemental data set 4
Genes (2286): PDZD2, S100A16, IKZF2, STK25, CAPS2, SAMSN1, HLX, NUCB1, SPINT1, CORO2B, SWAP70, DYNC1I2, PRDM1, PADI2, ZMYND11, KCTD16, KRT24, PSMA6, CENPU, C12orf76, WLS, PEX13, RPL13, BCL6, ITGB2, MIER3, FBLIM1, SPATS2L, PTAR1, TMCO4, SIRAL1, SYNE2, ARHGEF10L, SIGLEC11, GBP3, ZNRF3, ASPH, CXXC5, CYCS, KRT16, ANKRD36C, ZNF395, LARS1, PFKFB4, PARM1, ZNF57, MED19, MRPS33, MSL1, ORAI2, DSP, CGN, SOD2, TNKS2, WASL, SRL, NPM1, SPPL2A, GPD2, ZSWIM4, ZBTB38, SPATA31H1, KIF16B, BRD2, TRIM16, DUSP14, HPS5, SGSM1, PIK3C2B, ARAP2, H2BC21, CIT, APOB, HAL, FZD6, CDYL, IFI6, CAPRIN1, A2ML1, PARP1, RPL4, ST8SIA5, GOLGA8F, HS3ST3B1, IFNG, RAB5IF, TMEM185B, MRPL45, WSB1, ADAM9, SMAP2, DENND3, EIF5B, TCERG1, TSC22D1, ACTR5, ILF2, SCD, LANCL1, RNF213, MUC3A, IER3, SIGLEC10, ESRP2, PDLIM5, TOP3B, STAG2, ADD2, UBE2H, TSPAN13, ABHD2, APOBEC3A, TNFSF10, SULF2, NECTIN4, SBNO2, PLXNB2, GABRP, FILIP1L, TYMP, KIAA1755, HSPA1B, SDC1, HPCAL1, ARHGEF37, SSRP1, TGFB2, SORT1, TNIP1, MYO5B, RPL27A, FAM133B, NDE1, DNAJB1, SLC6A14, ZFP36L2, LRRC49, SPINT2, GOLPH3L, SAA2, PBXIP1, MMP25, TSPAN3, PHC1, OTUD7B, NUCLEOLIN, SLCO3A1, RHOD, SH3BP4, ETV7, TBXAS1, STS, SETDB2, RARG, ARL5A, DDX3Y, CAPN1, SETX, HLA-DPA1, MLKL, EEF1D, RPS15, CENPF, COL4A2, RAB11FIP3, ESRP1, STAB1, ATP1B1, OCLN, RETREG1, PSCA, LTAP1, SEPTIN3, SEC14L2, IFIT1, CYP1B1, NTHL1, BCAR3, APOL6, LRATD2, CSF3R, IL1RAP, MGAM, KLF6, ELOB, DDX47, ARHGEF40, RAB1A, PRRC2A, NDST3, NUDT9, TRIM69, PALM2AKAP2, HBB, NHSL2, BUB3, EVL, CCND1, IFI16, MUL1, UACA, NARF, CKAP4, MAP3K11, CIITA, CCDC6, NUDT5, ZNF107, ARHGAP30, RNASE7, SERPINB7, SLC34A2, CR1, DPYSL3, UNC5C, MEX3C, HMGA2, SPRR1B, PSMC3, CSTB, CRYBG2, KRT13, AP5B1, ITGAM, ATG3, RBCK1, RALA, IRAK3, HSP90AB1, TINCR, RFK, KLF5, DERA, STEAP4, BPGM, MRPS25, HLA-B, FKBP4, KMT2B, NFKBIZ, SELENOH, ITGAL, TMC5, H2AZ1, PPDPF, PPP4R2, TSPAN31, TCEAL4, DNAJC25, IPO11, PPA1, DUSP4, USPL1, TAGAP, FCGRT, IPO7, PLP2, CTDSP2, MBD3, PRELID1, KRT18, MYADM, ZNF627, TNFRSF8, CCNY, CALU, SLC11A2, CST7, VARS2, ATP2B1, PIP4P2, DHRS3, NBEAL2, OR5AN1, CCM2, LRFN5, EPS8L2, MRPL14, LMNA, CUL4A, TTC9, EMC1, ATP5F1A, BTG2, CD59, DUSP5, FKBP5, FAM234B, CCT3, S1PR4, PI3, KIAA1217, C6orf118, PTGS2, BCL2L1, GSPT1, SMARCA4, SH3PXD2B, C3orf70, AJUBA, JUNB, IQGAP2, SYK, ERBB2, DUSP16, LRP10, NDC1, GIPC1, CCDC127, FCN1, PPP3CA, RBIS, PHLDA2, ALDH6A1, OPTN, TMPRSS4, PHACTR4, EIF3E, HSPA1L, SPRYD3, FGD6, SDC4, MBNL2, IL5RA, NRP2, SLC2A13, LSM4, MTUS1, ZNF200, PLPP3, DSG2, LRRC1, PKP2, MACC1, CD52, REPS1, HELZ2, AMD1, AUNIP, ZBP1, TRANK1, POR, TFEB, GNB2, PARD6B, SPECC1, CD86, IGLL5, FOXE1, SH3BP2, CRAT, FZD1, B2M, NOL3, RAF1, DDX3X, KCNV2, CMPK2, PRSS8, TMEM59, PRDM4, OSTM1, FRY, FUT1, ZNRF1, CEP41, BNC2, PTPN6, EIF4A3, PDK3, RPS18, SNRPD2, RUBCNL, SSR4, MX1, SH3D19, C3orf62, BMAL2, CD69, SNX5, TOMM20, THEMIS2, AFG3L2, IFIH1, ARMH4, LAP3, MYDGF, ATOSB, HLA-F, BMP1, SOX9, CYTH1, AURKB, CALM2, HRK, P2RY13, TENT5A, CFD, LDHB, ZNF185, BTNL8, HCK, EPHA2, RUFY3, NLRP1, CXCL8, ARHGEF6, GPR137B, UBE2L6, ACTMAP, CEACAM1, LYN, DLD, LY75, ACTG1, EFNB2, MAP1A, STX11, TOP1, GPATCH4, GPT2, UXS1, CCRL2, HCAR2, B4GALT5, ASS1, RPL13A, MET, MS4A6A, DOCK5, RPS5, RPL12, IGF2R, MT-ND2, IFT172, YWHAG, MSH2, CLEC7A, EGR3, RUSC2, RPL5, EZR, RPL6, INF2, VAMP8, RAP2B, CST6, FAM53C, STYK1, CAMSAP2, UHMK1, CREBRF, PLK2, TEAD1, VILL, FSTL1, VPS37B, RMND5B, GOLIM4, METTL13, RDX, KYNU, RTP4, AFDN, JUN, TRIP10, TET2, MXRA7, WFDC2, COA6, ATXN10, RCC2, TNRC6B, TMEM123, THBS1, ANKRD36B, AHNAK, CAPG, ARID4B, DDI2, SBK1, GALNT5, KRT8, AKAP13, H2AJ, CTSL, AMPD2, SEC62, SERTAD2, PGGHG, MRPL20, MICALL1, CD93, CSNK1D, IGF1R, TET1, ARHGAP31, CXCR4, IFIT3, PGS1, SMIM14, MCEMP1, PHF3, RPL3, CHCHD3, RPS10-NUDT3, LASP1, TMEM254, YOD1, PA2G4, SH3GLB1, LEMD1, RHCG, ZNF33B, SLC39A8, HSPB1, HECTD1, PRAG1, HMOX1, CAV1, ATOSA, TECPR2, IDI1, PMS2, TSSC4, MED24, MOSMO, CDKN2AIP, S100A6, PLAC8, GPR183, LCP2, CXCL17, LRRFIP1, LYSMD2, UPP1, SPDYE5, RPL9, RAB27B, RPS27L, MT-ND4, RNF24, RBMX, LMO7, CRIM1, PDZD11, SERPINH1, CHP1, TBC1D2, RPS3A, ARHGDIB, LIF, CENPC, CASP7, SPRR3, C11orf96, CDKN2B, HSH2D, MUC20, FTH1, NXN, PRRC1, PLAT, SLCO5A1, ARRDC3, MEF2D, RENBP, KCTD1, CNN2, IL1RN, PTBP3, STK40, GRB7, HERPUD1, PKIG, CAMK1D, PRSS27, COL7A1, TMPRSS11D, POLA1, ARHGEF12, PABPC4, EEF2, SRGAP1, ILF3, CD79B, COP1, TREM1, HEXB, PALS1, CEP350, EFHD2, DEPP1, STK10, MTCH1, CD74, CCNL1, RLF, TATDN3, DZIP1L, ADAM8, VMP1, TTYH1, SLC7A1, HBEGF, TGM2, RARS1, BHLHE41, ERN1, SKA2, PSME2, ARHGAP5, ERV3-1, YWHAZ, SH3BGRL2, SERPINE2, PPFIA4, TLE1, HACL2, CD99, PDIA4, MUC17, IL6R, PERP, TBL1X, MUC22, CNBP, CSNK1E, NUP210, INTS14, DPYSL2, MICAL2, CLDN1, USP54, RPS15A, TGFBR2, ARID4A, METTL9, KLHL24, FCRL4, BIRC3, TCEAL8, ATP5MC3, DHX32, CDCP1, ADAT2, HPGD, JMY, ATP11B, FOSL1, EVPL, PPL, GNL3, CYLD, CPQ, EEF1AKMT2, IGFBP3, CSE1L, NEURL1B, TP53BP2, ARFIP1, S100A8, SINHCAF, HLA-A, TMEM259, DLAT, SLC35F2, TRAF4, DNAJC19, ARL4C, EMP2, CAMK2N1, ENTPD1, NR4A3, ATP13A3, CPOX, MT-CO2, FRA10AC1, PUM1, MARVELD2, STRBP, KIFAP3, MAN1A2, SHISA9, TFEC, ISOC1, TNF, PTTG1IP, PSMD14, ALPK1, RILPL2, THEM6, GPAT4, CCR3, KPNB1, BCAR1, RPTN, BST1, ITPRIPL2, CAMSAP1, CRIP1, RPH3A, ZSCAN29, PCDHGA5, PLBD1, APOBEC3C, LDHA, HES1, GLUD1, SPINK5, SGCD, RPL30, ZNF440, ELOA, C1QB, RPL26, COTL1, SLFN5, CTSS, PIM2, AIF1, TMSB10, MDH1, BEST1, TSC22D3, ASAP2, ALOX5AP, STT3A, TNFRSF13B, SRSF5, GPR180, TRNAU1AP, ZBTB5, NENF, RPL14, NAV1, PGM5, RIGI, CES1, PDLIM1, MPPE1, FMO2, MAPKAPK2, MUC12, ENTPD5, CORO1A, SYNGR1, UTRN, SOX4, GUSB, DDTL, HLA-E, GLO1, MAL, ZFAND3, KCTD3, CXCR5, BLTP1, CATIP, BAZ1A, MUC21, CBX5, NONO, HMBS, UQCRH, IPO5, ABLIM3, CLC, AGFG1, PCSK5, ITPR2, MYBPC3, FTL, LZTS3, SDCBP2, MANSC1, GRHL1, NAA25, SRF, TOMM70, ADGRE3, PCF11, RNF149, ZNF230, NOPCHAP1, SMAGP, LGALS3, CD3G, RAB9A, IL33R, HMGCR, IRF1, RPL8, MYCBP2, VDAC1, GOLGA8N, CSGALNACT2, HELQ, CBX7, TJP3, TSPAN1, MTDH, INSR, YWHAQ, C2CD2, SFT2D2, UBAP1, SLC45A4, SLC6A6, ARHGAP32, CLCA4, TCAIM, CEACAM5, ADM, GLUL, TICAM1, TOPORS, RBBP6, GAREM1, CCNE2, RPL19, MAB21L4, TAP2, CYRIA, SPI1, HLA-C, SEMA3B, ZC3H6, PHACTR2, H2AC25, CSPG5, RPRD2, MARCHF8, SLC25A37, TTC3, ZNF117, PRELID3B, SH2D4A, RAD51D, OAZ1, TMOD3, CCNH, UBA5, DYNLT1, RND3, PHLDA3, ULK2, FBLN1, RAP1GAP2, ANAPC7, POU2AF1, PDCD11, ERGIC1, QPCT, IL18R1, SKIC3, GPNMB, ZNF22, OAS3, CCNG1, NGRN, OSBPL10, ZNF823, LAIR1, ITGB7, HSPG2, DEPDC5, DSTN, DIPK2B, CD68, OSCAR, BMP4, PPP1R3B, H1-10, RPS11, SUN1, WWC3, KIFC3, TCF4, CDK19, LLGL2, ELF3, RPL35A, RNF7, PLS3, HIVEP2, IL17RA, MYO1D, IER2, ICMT, RPS12, NAPA, GCLM, ABCA1, TRAPPC4, HCAR3, HEG1, PSMC2, EDN2, MYO9B, RPS2, H3-3B, PTGES2, ZNF880, FXYD3, JCHAIN, TPRG1, TBCEL, LDAF1, ABTB2, AIF1L, DNASE2, NADK, ACTN1, ATP11C, KRT80, CFLAR, STAT6, RPS3, HOPX, TNFRSF10B, ADIRF, REC8, EIF4G2, GNE, TWF1, RCC1, SRSF7, G3BP1, PLIN2, CNN3, ARPP21, ZFP36L1, TNPO1, DNAJC25-GNG10, STX10, CKB, KCNMB3, RBPMS, MUC1, CXCR1, SNX9, C19orf53, ARAP3, SYNCRIP, ATP6V0E1, SAMD9L, ZNF516, NFKBIA, SRPK2, TM4SF1, ILDR2, ECM1, NAXD, CAND1, HNRNPA1, DTX3L, BCLAF1, YBX1, RCN2, KRT7, NF2, ALDH1L1, MNDA, AGMAT, SRXN1, UBC, PDPK1, RABGAP1, TRIM17, LRIG2, ATRX, CLEC5A, SLC26A9, ALDH1A3, GAN, MYL6, CDKN2D, GREM2, ZNF706, RICTOR, UBE2D3, CCNC, ZDHHC20, ZNF599, RPS16, FOXA1, PPP2CB, CD44, KCNJ2, NR4A2, BCR, OR10K1, KANK3, LRP4, VAV3, EFHC1, NABP1, FBL, CAMSAP3, DOCK8, NMI, RCC1L, SCARB2, RPLP2, BLVRB, HINT1, NETO2, EIF3M, FOS, OTOF, PELI1, LMAN1, TRIB2, USP12, PREX1, KRT4, PTAFR, SERPINA1, MYC, RPS7, RBPJ, BCAS1, SACK1A, BCAS4, TACSTD2, LRIF1, SS18, SLC43A2, SIM2, EXPH5, IRF6, PAX9, SERPINB2, VSIR, GPRC5C, SPTAN1, RGS18, ABLIM1, SNRPF, IRF8, HACD2, DR1, LDLR, HCLS1, GPR155, NRBP2, PDP1, LMBRD2, S100A11, PLEKHO1, RDH13, IL13RA1, EIF2S2, BLMH, FCRL5, SP140L, CPVL, CDKN1A, HRH2, LEPROT, SCAF11, VAT1, GOLM1, FUT7, CYBA, ELK4, FPR2, ARRB2, CAPN13, CLDN23, APOBEC3B, SEPTIN10, LRRC8A, JARID2, FGFR2, NCOA4, BACE2, NCF4, ISG20, ACSL1, CLEC1A, NRARP, ACER2, SOCS3, GIMAP4, ICAM3, NCOA1, HES4, RGS2, TP53AIP1, RINT1, NME2, BACE1, PRNP, SCIMP, YWHAH, DNAJC16, OR4E1, NRDC, ELOVL5, STAT1, SHARPIN, LSP1, IL36A, PXK, MPEG1, PARD3, TIMP1, ITM2B, TMEM176B, BAZ2B, KDM6B, NUDCD2, CENPO, CHD4, FLT1, C1QA, KRT17, JOSD1, LGMN, GK, KLF16, TLE2, NLRP3, OSMR, BCL2A1, ZFR, AXL, AVPI1, AP5M1, RAB20, SIGLEC8, PARP8, PHLDA1, ABCA7, EPOP, EPAS1, VCPKMT, SPG21, DOCK1, GCNT3, SEMA5A, GYG1, RNF13, PIR, CAPZA2, KLHDC10, NARS1, PEX12, FN1, ERI1, PDXK, SENP6, LY6E, AGRN, SEMA3F, CAAP1, LAPTM5, GNAS, WWC1, SPHKAP, HNRNPA2B1, DHRS9, ATP5PD, MAFF, NIBAN2, NCKAP1, SORL1, OTUD4, ARHGAP45, INKA2, ANXA2, NTN4, PRRC2C, ENTR1, BCL3, AFAP1L2, PTPRK, WIPF1, HBA2, GLIPR1, RASSF7, NSA2, TUBA1A, RRAGD, MYL12A, SLC9A4, IFITM2, ITGA2, MVP, MID1IP1, RPS27A, UBE3A, DDX1, CALCOCO2, EHD3, IGSF3, NBR1, KRT19, CYFIP1, KDM4B, DUOX2, TNFSF13B, ITCH, IGF2BP2, GLT1D1, HLA-DRB1, CLASRP, NDUFV2, TRIM29, METRNL, CASP4, P2RX5, B3GNT7, GNA13, RBM25, EIF3F, ATCAY, LY6K, H1-2, YTHDF2, DNAH5, ITPRIP, RALBP1, DUOXA1, GALNT14, RB1CC1, ATP2A2, DAAM1, ATF3, CRTAP, FAM149B1, ABHD17C, PXN, CTNND1, TES, MEPCE, ZNF382, RASGRP2, DAB2, OAZ2, FAHD2A, CIMIP2A, CCDC50, HS3ST1, GADD45A, LACTB, MAP4K5, KEAP1, PCDHB11, FBXO32, SFPQ, GTF2I, CEACAM7, AAAS, CLDN7, ABCA13, ANO6, CCNB1IP1, FBXW11, H1-4, SAMD12, LY75-CD302, TMEM165, EGR2, PSMB9, MAP3K14, SLC27A1, NADK2, C17orf58, EIF3B, DNASE1L1, CDC123, KMT2D, HEXIM1, MTRR, CCT4, VNN2, NIBAN1, PBX2, MIDEAS, ADGRE5, LRG1, CBR4, WDR11, TASP1, TMEM106B, HILPDA, YWHAE, NUPR1, ACOT13, SMS, TPH1, NEDD4L, STON2, ADGRE1, SLFN11, PTER, EPB41, STIL, PLEC, CDC23, NOS3, ZNF550, SUMO3, PDCD6IP, PLK3, ITSN2, PPFIBP1, SRPX2, RCSD1, ATP10B, PAX3, CITED2, SRP68, TMPRSS11B, PHF20, NUDT16, LRP1, SEL1L3, SLC8A1, LPIN1, VSIG10L, MYL6B, MCU, CEACAM4, NUCKS1, BRK1, CYTH4, SNAPC3, ATP6V1F, SLC11A1, BOK, CAPN5, U2SURP, FLNB, SMAD3, DYNC2I2, LRRK2, PHACTR1, IFI27, CNST, RASEF, CSTA, MT-CO1, RXRA, METTL6, FXR1, PACS1, RPL18A, SACK1D, ERO1A, MIDN, CAD, EEIG1, MAK16, MMP19, SIPA1L1, KLF3, PEPD, CSNK2A2, HSPA6, TEAD3, DIO2, KRT23, TP53INP1, S100A10, IL18RAP, TACC2, SERBP1, LSMEM1, AGFG2, SYT17, SPIN1, ESYT2, EVI2B, GBP2, MARVELD3, NQO1, ABO, SHB, MT-ND6, SCEL, STX18, TINAGL1, AR, MYO1C, CTSV, TC2N, FHL2, DOCK9, AHR, TMCC1, ZNF664, VASH1, CEACAM6, RALGDS, ASPHD2, ARL14EP, SPAG9, LNX1, CRNN, PTPN3, B3GALT5, SERPINB1, SLC25A24, SCAMP2, NHSL3, DBNDD2, CASP3, CTDSP1, SH2D1B, TJP2, MT-ND1, MARCHF5, WEE1, ARHGAP26, COX7C, RHOB, KCNK1, CANX, ACTB, CATSPERG, CPPED1, UNC13B, POLR2I, KLF9, FAM3C, TSKU, DMXL2, CYP4B1, USP53, PTPRH, ZDHHC3, KMT2E, SDHAF3, IRAG2, SCNN1B, BANK1, MRPL1, SNX4, M6PR, IL16, PRPF19, PIK3IP1, RPS25, PARP2, CD55, GRK2, BLK, HECA, BTRC, BAIAP2L1, NFIA, LPCAT1, ATG2A, TNFAIP6, MCPH1, NCCRP1, TAGLN2, CYC1, PARP9, GBA1, RAP1GDS1, CHD1, JMJD6, TMEM160, ZNF750, KCTD5, NAPEPLD, RORA, CD177, TUBB2B, EGLN1, IL1R2, RRAS, GCOM1, RNF166, UBALD2, YARS1, ADGRF1, VGLL4, SRRM2, TMPRSS11A, CCT6A, ITGB8, SERPINB6, HLTF, IGF2BP3, RPLP1, STK39, TTC39C, SLC44A2, FRK, SLC20A1, LIMK2, TGFBI, MAST3, NFAM1, SLC6A8, MRPS5, CFL1, MYO1F, HSD17B4, RARB, EAF1, ELAPOR1, DMD, SERINC2, THAP11, GDF15, LY6D, TENT5B, UBE2B, GRHL2, RPS26, RTCB, HAS2, FLOT2, EIF3D, TCEA1, F3, TMPRSS2, NR2F2, HAPSTR1, LRIG3, CHST11, EEF1A1, ZBTB40, MYO19, PNRC2, ATF6, LARP1, FFAR2, RPL41, HLA-DRA, CAMK2G, TCN2, ARPC5L, CNPY3, EI24, IBTK, CSRP1, FOLR3, DND1, CHRAC1, TLR8, JAML, THOC3, STIP1, MUCL3, MTCH2, MLPH, PADI1, GABARAP, AFF1, PHLPP1, ARHGEF5, ZBED11, RNF26, MBOAT7, SIGLEC5, USP10, CRYBG3, PLEK, SERINC4, CCDC117, RARA, YES1, NIPBL, TMEM164, GOLGB1, EIF3A, KRT15, PITX1, CCL22, IDNK, APRT, STK17B, IQSEC1, DKK1, LIMS1, SLC38A2, MOSPD1, WDR33, CTSH, TLR6, FEM1B, SOCS6, RPL27, NDUFB10, ZNF704, NCF1, MAP4K3, ITPKC, ATMIN, TCF25, COPB2, TMX3, OGFRL1, SGTB, PPP1R16B, NFE2L2, MBP, PIEZO1, XRN2, MAP3K4, DBP, ARL4A, UBTF, PGCKA1, LRPAP1, USP32, UBALD1, PPP1R10, ANKRD11, ACVR2B, GAB2, CCR5, SNX33, PASK, DSE, PTPRJ, TRIB1, GALE, EEPD1, CHORDC1, TPI1, RPL21, PCDH1, ABTB1, SLC10A3, KLF7, FERMT2, ICAM4, UNC93B1, GADD45G, IRX2, LRCH3, IFRD1, OR10H1, FCGR2A, RAB3C, PGRMC2, VWA3A, INTS6, YPEL5, PNPLA8, FUCA1, NME1-NME2, TMSB4X, MYO6, RPL7L1, ATP13A4, HSPA1A, NSMCE4A, MARCKS, EXOC6B, TMA7, EPHB3, CD9, ZNF276, MSR1, PFDN1, DDR1, CTNNA1, SLC38A1, TMEM40, TMPRSS11E, UBN1, BAG3, ATG9B, HCST, FOSB, CTSB, PRSS22, SEC14L1, MYCBPAP, SLC25A6, ADIPOR2, GM2A, RANBP2, TGIF2-RAB5IF, RACK1, CD79A, HSPH1, RPS9, RPS17, FUS, DDIT3, P3H2, ETV6, FBP1, ARID5A, BTF3, H4C3, SPDYA, CNTNAP3, HSPB8, RPL23A, GCA, MYH14, GPR65, RASAL2, BTG3, SELENOW, SUMO2, NR1D2, ANKRD13C, NEDD9, RBBP7, PDS5B, AMMECR1L, USP6NL, SAT1, DDX21, SAMM50, PDZK1IP1, MCFD2, MT-ND3, TIMP3, BOD1L1, CLDN12, TSC22D4, AQP5, JAK2, RPS23, PTK2, SCNN1A, KRT78, CSK, ZNF669, B3GNT3, EIF1AY, OSBPL3, RPL29, SLC18B1, PTP4A2, S100A12, ADCY3, EFNA1, CPE, NFIB, DOCK3, TSPAN6, PPM1F, KIF13B, H2BC5, OLA1, PECAM1, LACC1, LYST, ATP6V1C1, JUP, CCN2, ZMIZ1, CXADR, AKR1A1, SQSTM1, RPS20, SCAP, CXCR2, RPLP0, MISP, RPL17-C18orf32, APLP2, STAT3, VIM, CDIPT, HDLBP, RDH10, MAGI3, CIRSR, USP15, MEFV, IL36G, ACACA, CAMK2D, CDKN2A, PLEKHG3, SPNS2, RPL34, RPL10, EEF1B2, IDS, FRMD6, ARHGEF35, FOXO4, MARK2, MAL2, TBC1D12, CACNA2D4, OVOL1, SPDL1, GSTP1, PORCN, RIF1, RPS28, MPI, SF3A2, PSMB8, POLRMT, TULP3, ACVR1, PDS5A, PTCRA, TARBP1, CSNK1G2, CBLB, PIGO, PLEKHG1, AMOTL2, API5, SHMT2, SLC25A23, SLC52A3, CLDN4, PACSIN2, SDR16C5, COX6C, SLC15A2, AP1G1, ARHGAP10, EMB, SRD5A3, PKD1, IRF7, BAZ2A, SLC41A2, TLCD1, CD2AP, TNFAIP2, TP53INP2, PKM, IRS1, SP110, SCRIB, PTPRE, RNF6, NHERF2, ZNF441, SSH2, PIK3R5, ITGAX, SGPP2, RIOK3, GOSR2, IFI35, ZNF850, DENND11, ERRFI1, NKIRAS1, HERC5, MFHAS1, RPS4X, NDRG1, TLK1, NFATC2, RASSF5, GRHL3, PLIN5, CCN1, PSMD1, SCYL2, RNF223, SP100, IVNS1ABP, RPS8, HMGXB3, ACADM, JAK1, ITFG2, PRKDC, SLPI, CHKB, TMPO, CHST12, AGR2, XPOT, HSD17B11, PARP14, LYNX1-SLURP2, ASTN2, BZW1, GNAI2, PLCB2, RPL24, ZNF420, XAF1, MINDY2, CAPN2, KLF10, MSLN, SLC12A6, RAN, EHBP1L1, AGO4, CTSA, PHOSPHO1, OLR1, CTTNBP2NL, LAMB3, TBC1D15, TTC22, WAS, CYSTM1, NBL1, PFKP, ATG14, TBC1D9, ADCY9, RPL10L, TGFBR1, SLC22A23, N4BP1, ABCE1, YAP1, CDC42BPB, ZDHHC24, PHC2, DRC7, CSF2RA, COX5A, STC1, SMC2, MUC16, TRIM25, ATP6V0A4, CSMD2, MAP3K8, GNG12, CEP170B, CDS1, PGD, S100A9, LRRC37A3, MYBBP1A, LST1, RPS13, CLIP4, PTPRC, RUVBL2, NIPAL3, SEMA4D, IRF5, PPP4C, CCT8, HLA-DQA2, ATF1, TSPAN5, SRRM1, TLE5, SRGN, EIF2AK2, DDX5, SLURP2, STX4, APOL2, PAIP1, GGA2, GEMIN6, AMER2, GLMP, SBDS, PLS1, NDFIP1, RNASET2, RPL10A, EBNA1BP2, RIPK4, H3-3A, ERLIN1, TLE3, ZNF562, ITSN1, MAP3K3, RNF39, NHP2, RPL32, CCDC32, FOXN2, EIF4A1, DIP2B, CDC27, KLF2, UQCRFS1, NAP1L1, TCAF2, NOB1, RNF44, NOP53, UBE2V1, ARID5B, ARAP1, SEPTIN11, MAFB, CEP70, PSME1, MAPRE1, SLC20A2, RPN2, CDK5RAP2, GBP5, CARD6, SASH1, EREG, EPHB6, KMT5C, H1-0, GNG10, PHKB, CDH3, APP, GPRC5A, FGD4, SUCLA2, SCN1A, VMA21, NDUFB11, SPTLC3, RPGR, CYRIB, SRD5A1, HEATR6, ARHGAP9, IGSF21, TRIM2, HINT2, DAP3, SLC2A1, MX2, CREB5, RIT1, GPCPD1, SMYD2, EEF1G, JMJD1C, RHNO1, ITGB1, UBE2S, KCNAB2, FAM120C, OR14J1, STAT2, SLC12A7, TPR, LIPH, TJP1, NDRG2, GPATCH11, ECE1, IDE, MS4A10, CHSY1, KLHL3, NKIRAS2, ARHGAP25, HMGA1, MSN, A4GALT, SCARF1, CSRNP1, TPM1, MS4A1, EFHC2, IMPA2, TPP1, MORF4L2, TNFRSF21, AKT1, CALB1, FGL2, RPS14, MYCL, MAN2A2, RUVBL1, C5AR1, CHD2, PLIN4, FCER1G, COBLL1, ADAM17, CACHD1, ZDHHC18, ECHS1, DUOXA2, F2RL2, PLA2G4A, DYNC1LI2, TXNRD2, EMP1, H1-3, MTPN, RPS6KA5, MCL1, TGOLN2, FBXW8, CCL3L3, MGAT2, RAD23B, PDCD4, VWA1, LAMC1, ST14, PAK1, CD63, ID2, BMS1, MYL12B, POLR3G, BCL9L, PLEKHF1, SMG8, PDXP, VSIG2, TUBB6, CHI3L1, GTPBP1, INAVA, NDFIP2, GPAT3, AKT3, VPS36, ASPM, TAF9, BMPR2, GPX1, FYB1, SAMD3, TRIM38, ATG9A, SLAMF7, EHF, PDE4DIP, ALDH3A2, RPS6, EIF2B4, CRKL, LCN2, CASS4, MTHFS, SARAF, GMFG, SMARCE1, PIK3CD, PITPNA, EPB41L2, CYSRT1, IL10RA, SH3PXD2A, H3-5, EXOSC4, ST13, RAI14, EPS8L1, TNFRSF10C, ST20-MTHFS, GET4, MYORG, REEP4, DCDC1, STX3, BATF, RPS24, SECTM1, MAP3K12, CLIC1, VDAC2, HLA-DPB1, CAPN14, PTK6, RPL37A, SIGLEC1, PHF14, GAPDH, COL18A1, HSP90AA1, CD164, YPEL2, SUSD6, ZNF462, SRSF10, CALM1, TTN, MAP7D1, OSM, ESCO1, NRAS, SMCHD1, DUSP10, RAPGEF2, PROK2, XDH, NACA, RPS27, MPZL1, NOTCH1, CLU, RBM8A, CFL2, FUT3, PLCD3, ITPR3, MORF4L1, IER5, TNFRSF14, RPL11, RPE, SDHAF4, EIF1, KMT2A, MXD1, RPL18, MUC4, FUT6, LIN7C, SCRN1, LAMC2, RPL35, TP53RK, LTA4H, CGAS, MGST1, LYPD2, EPRS1, ZNF155, RASSF2, C6orf132, MGAT3, PITRM1, PRDX1, ITPK1, DNAJB9, ZC3HAV1, PTMA, ATG16L2, CD24, ERBB3, PLEKHA1, GLA, CDC42SE1, KAT6A, EBI3, PLEKHB1, SLC60A1, KCNMA1, REL, HTT, PEA15, H2AC8, SERPINB13, ARHGAP21, XPO6, P2RY1, RPL15, PPIP5K2, CCNJL, CGNL1, ACSL5, ADAR, ANXA1, C1orf116, LRIG1, PHIP, ADRA1A, TUT7, PLAUR, IRS2, ADGRG6, RBFOX2, ELL, HSPA8, CCDC88A, RPS19, CLTA, MYO1B, TACC3, OLFM1, RNF31, RAB10, GRN, DNAJA4, TNFAIP3, ZFAND5, GIPR
